Paper: PMC12353054
Gene lists read by software from the paper's tables and supplementary files (Rummagene). Names were converted to human gene symbols, whatever the organism studied; row order is not kept.

Column: jop-166-2386.nxml-Table_3-Loci
Genes (7): TNFRSF11B, ICAM1, TNF, TNC, TLR2, TNFRSF1B, TNFRSF1A
